Paper: PMC8166884
Gene lists read by software from the paper's tables and supplementary files (Rummagene). Names were converted to human gene symbols, whatever the organism studied; row order is not kept.

Column: 41598_2021_89951_MOESM2_ESM.xlsx-S2-Unnamed_3
Caption: the CpG context. Raw sequencing data and mapping statistics are summarized in Supplementary Table **S1**  Supplementary Tables
Genes (37): ACACB, BCL2L12, CCDC102A, CD44, CPEB1, CSF3, CSRNP1, ERRFI1, GPR4, HSPB9, IGF2, IL15, IL15RA, KRT9, LRRC8A, LTBR, NAPG, NDRG1, NPR2, NUDT15, OPRD1, OPRM1, PTPN21, RPP25L, RTN4R, SCRIB, TCN2, TLNRD1, TMEM121B, TRAF3, TTC9B, UBE2V2, VPS28, VPS4B, WDR13, ZBTB48, ZNF500

Column: 41598_2021_89951_MOESM2_ESM.xlsx-S3-Unnamed_3
Caption: the CpG context. Raw sequencing data and mapping statistics are summarized in Supplementary Table **S1**  Supplementary Tables
Genes (32): ALDOA, ARSG, ATP9A, BNIP3, CCDC138, CNNM4, DISP3, ELFN1, EPHB1, FAM131C, GRIN1, IL15, JMJD8, KCTD17, LRATD2, LRRC2, LRRC8A, MAP7D2, MEOX1, MGAT3, MORF4L2, MPST, PABPC1L2A, PCED1B, POU4F2, PSMB11, PTPN21, SACK1H, SBK1, SEPTIN4, SH3TC1, SLC37A4

Column: 41598_2021_89951_MOESM2_ESM.xlsx-S4-Unnamed_3
Caption: the CpG context. Raw sequencing data and mapping statistics are summarized in Supplementary Table **S1**  Supplementary Tables
Genes (14): APC2, ARSG, BNIP3, CHST14, CPEB1, CTDSPL, IGF2, ISLR, JMJD8, KRT85, MTIF2, PSMB11, SPTLC2, TEKT4

Column: 41598_2021_89951_MOESM2_ESM.xlsx-S5-Unnamed_3
Caption: the CpG context. Raw sequencing data and mapping statistics are summarized in Supplementary Table **S1**  Supplementary Tables
Genes (55): ABT1, ACTN2, AEBP1, AIDA, AMIGO1, APEH, BRINP1, CCDC40, CLCN3, CNNM2, DAPK1, DLGAP3, ENO4, ERRFI1, ESRP2, FXYD1, GATAD2A, GGT5, GPR157, GRIN1, HAUS7, HDAC10, HDAC4, HPCAL1, INSL3, ITPK1, KCNJ11, KCNN4, KRT71, LIMK2, LIPE, MATCAP1, MEGF6, MPDU1, NCKIPSD, NGF, OPRD1, PAPLN, PFKFB4, PNCK, PPP1R3F, PRRG1, PTGIR, RHOT2, RPS6KA6, SNAI3, SOX30, SPIN2A, SSTR2, TMEM25, TMPRSS9, USP44, ZNF575, ZNF576, ZPBP2
